Gene lists read by software from the paper's tables and supplementary files (Rummagene). Names were converted to human gene symbols, whatever the organism studied; row order is not kept.

Genes (8): AQP4, GAPDH, GFAP, GLUL, HPRT1, RPL22, TUBB3, VIM
Column: fbioe-12-1379597.nxml-TABLE_1-Target_gene

Paper: PMC11082387
